Paper: PMC12867130
Gene lists read by software from the paper's tables and supplementary files (Rummagene). Names were converted to human gene symbols, whatever the organism studied; row order is not kept.

Column: jci-136-191370-s212.xlsx-Table_S4_primers-RT-qPCR
Genes (18): ACTB KRT6A DUSP6 KRT20 CLDN18 GCNT1 GATA6 HNF4G DHRS9 DAB2 FOXA2 S100A2 JUNB SACK1A LYZ AREG KRT15 AGR2

Column: jci-136-191370-s213.xlsx-S10-Unnamed_0
Genes (13): AREG CLDN18 DHRS9 HNF4G LYZ AGR2 GCNT1 S100A2 KRT6A KRT15 FOXA2 SACK1A KRT20
